Paper: PMC4393279
Source: Rummagene, which extracts columns of genes from supplementary tables. Genes are given as human symbols even where the study used another organism, and not in the table's order.

Column: pone.0124378.s009.xlsx-microarray_data-Gene_Symbol
Caption: at least 2 folds during multiciliation. The results for selected genes are shown in **S2 Table**  Expression profile of selected genes based on cDNA microarray analysis.(XLSX)  Click here for additional data file
Genes (18): IFT70B TTC4 TTC21B WDR19 TTC5 TTC29 IFT88 DEUP1 TTC16 IFT140 CFAP70 TTC12 TTC8 ODAD4 IFT56 IFT172 TTC36 BBS4
